Source: Rummagene, which extracts columns of genes from supplementary tables. Genes are given as human symbols even where the study used another organism, and not in the table's order.

Genes (32): CCL13, CCL19, CCL2, CCL20, CCL21, CCL3, CCL3L1, CCL5, CCL8, CCN2, CD274, CD86, CXCL12, CXCL13, HBEGF, ICOSLG, IGF1, IL10, IL15, IL16, IL18, IL1A, IL3, PDCD1LG2, PDGFA, PDGFB, PGF, TGFB1, TNFSF14, TNFSF9, VEGFA, VEGFB
Column: hbsn-13-04-586-supplementary.pdf-3-Ligand

Genes (44): CCR1, CCR4, CCR5, CCR7, CCRL2, CD109, CD28, CD4, CD44, CD48, CD9, CSF2RB, CTLA4, CXCR3, CXCR4, EPHB2, FLT1, ICOS, IL10RA, IL1R2, IL2RB, IL2RG, INSR, ITGA5, ITGA9, ITGB1, ITGB2, KCNJ10, KDR, LRP1, LTBR, NRP2, NTRK1, PDCD1, PDGFRB, S1PR1, SDC1, SIRPA, SIRPG, TGFBR1, TGFBR2, TGFBR3, TNFRSF14, TNFRSF9
Column: hbsn-13-04-586-supplementary.pdf-3-Receptor

Paper: PMC11336540
